Paper: PMC11391004
Source: Rummagene, which extracts columns of genes from supplementary tables. Genes are given as human symbols even where the study used another organism, and not in the table's order.

Column: 18_2024_5434_MOESM1_ESM.docx-0-Gene
Genes (12): ACOX1, APOB, APOE, CD36, CDH2, CPT1A, EIF4G2, FASN, KPNA2, SF3B3, SLC27A1, SLC27A2

Column: 18_2024_5434_MOESM1_ESM.docx-1-Protein_target
Genes (5): EIF4G2, FASN, FOXO3, GAPDH, SREBF1
